Gene lists read by software from the paper's tables and supplementary files (Rummagene). Names were converted to human gene symbols, whatever the organism studied; row order is not kept.

Genes (868): SRXN1 CYB5R4 ELOVL1 RBM8A TRIM29 ATP6V0A1 FSTL1 CTDSP2 ARID1A PEX11B CD44 AARSD1 RNF149 TNFRSF10A F2 RPIA PRAF2 SEC23IP LAMTOR3 TLN1 NIPSNAP2 SUCLG2 FAS MYCN DHX40 CDKAL1 SLC25A22 DHX15 AP2A1 DHX57 SPCS3 GCFC2 ZNF622 COL4A1 PPP3CA VPS39 PPARA CIAO2A LASP1 PTEN CBLN2 E2F6 HACD3 FAR1 CARD8 MTMR6 ARID4B DUSP23 LRP1 SNX6 NUCLEOLIN SH2D4A USP12 PPP1R7 CHD1 RBMS1 UFL1 IFT52 TMSB4X SLC12A4 GALNT1 TRIM71 MAD2L2 DHCR24 GYS1 MAPK1IP1L SERPINB5 TNFAIP2 CDC14B H3-3B SLC35F6 CEP72 CCN2 MYO10 PKM PICALM HOXA1 ABCG2 RARS1 PHC2 PCDHB10 G3BP1 PAFAH1B2 PERP UTP15 ITGB4 LITAF ARHGDIA DPP7 RHEB LRRC8C ANKFY1 ARFIP2 THEM4 DVL2 NRP1 PIGR TTC8 BTG3 CDK5RAP1 ABHD10 USP48 NCEH1 POLR2C UGT2B28 AHRR SLC16A3 GAS2L1 CAP1 COL1A2 ID2 GCH1 SYNE2 KRAS RAB21 MRPL20 RAB11FIP2 IQGAP1 ANAPC1 ELMOD2 HSPA14 TRAPPC3 EIF4E SPARC GAK SERP1 APAF1 UGT8 LYSET SQSTM1 UBE4A VEGFA TRIP13 NUCB1 EPB41L4B GRPEL2 SNAI2 ANP32B CA12 IGF2BP1 SMC1A FGF2 FNDC3A NIN SLC16A9 CD24 YWHAQ UST UBE2S NIBAN2 NFATC1 LIN7C GFM1 MBNL1 TSPAN8 GINM1 IKBKB NUFIP2 GNPDA2 CAMTA1 BET1 CBFB RCN2 DHFR VCF1 RABL2B PPIB DCTD LMNB1 NCOA3 TEAD1 CD59 RABL2A GPR160 PTBP2 CBX7 SNX19 ADAMTS1 WDFY1 TPM2 PISD CAPG PRRG4 CDK14 LAMC1 GRIA2 HSDL2 PKN2 TMED3 ATP6V1F LDLRAP1 SH3PXD2B RCOR1 NEK9 PRPF40A SLC16A10 FADS1 SHLD2 ASXL2 TTC7A DNMT3A LZTFL1 F11R WNT5A TSKU SRSF10 PTPN12 KRT85 SSNA1 SAC3D1 INSIG2 GOLGA5 VAMP3 CHAF1A VSNL1 BLOC1S6 MRC2 AHR MSH2 GALNT7 DNAJC1 MYLIP SH3BP4 MLLT1 CHODL AP3D1 ATP6V1C1 SH3BGRL3 YIF1B MTPN PTMA FXR2 SYNE1 XPO6 MPZL1 PRKD1 CPOX CYP1A1 PGRMC2 GNL3L VTI1B TNFRSF21 B3GALT4 GJA1 CTSC IPO4 ARRDC1 CTDSP1 MTARC1 ANKRD29 MAT2A CLU SRSF11 GNA13 ZNF559 UHMK1 HIPK3 HARS1 ARL2 GLTP ALDH9A1 HTR1B HSPD1 FADS2 SLC38A1 RNF213 SLC25A1 BCL6 RFT1 MXD4 ABCF2 SPRYD4 LRRC8A ERH LRRC1 SP1 TPM1 KATNA1 RFX4 KIF2A IFIT5 PARP16 SEC24A PGM1 DLK1 TBCA NEDD4 TSPAN4 NRAS LY6K MERTK SLC15A4 TICAM2 STOM OSBPL7 TPM4 PDLIM5 ZHX1 TTC9C RHOB PDCD6IP ACTR8 HERC6 CUL4B TMEM9B TPPP3 E2F5 HOMER2 ITGB1 NT5E COL1A1 AMIGO2 COL3A1 TMT1A CAND1 NEK6 MRPS24 BRPF3 RBM19 UBE2J1 STK4 PRDX6 CDCA7 ARFIP1 HERPUD1 RABGAP1L RNPEPL1 AXL ERBB3 HNRNPM SLC1A4 ID1 SEC11A FYCO1 GPSM2 ZCCHC24 PTPA MMD CDKN1C POLA2 ECHDC1 LCLAT1 NHERF2 CALCOCO2 TERT STX11 TGFBR2 NID1 PTTG1IP FMNL2 UNC93B1 C9orf78 RARG MYO1E SYNGR2 SEPTIN2 TSC22D4 HOXD8 TUSC2 HMGA2 RRP8 CPAP SLC12A2 NETO2 DOCK5 VEZT C1QBP NAA15 PPP5C PXDN VPS26A EGFR ARHGEF1 TMEM14A CDK4 ABHD5 ERG RDH10 TRIM2 TAF9B NOTCH2 SLC25A13 CERS2 ANKRD27 OAT ZBTB10 HMGA1 ANXA2 GPD2 POLR2K TXN2 SERPINE2 HCN4 TIA1 BACH1 NFIC HSDL1 DOCK7 TJP2 SNAP29 TFAP4 HDHD2 PLOD3 SLC45A3 DCAF7 MPDU1 CNOT9 SLC38A5 TPM3 PHKB RAI14 TMEM59 UHRF1 SYCP1 RAB23 SLITRK1 SESN1 CACNA2D1 JAKMIP1 CYP51A1 ANAPC16 MPHOSPH9 CASP7 ARPC1B MYH9 ANKIB1 SLC30A1 CLDN1 CTNNB1 PWP1 MDFIC PLXND1 SEC62 CMTM4 PDLIM7 CDK5RAP3 SENP8 BCL2 NF2 RYK SMCO4 CDIPT POU4F2 ABHD11 VPS45 PURA APEX2 PLAG1 MYB MRM1 AGRN FAM177A1 TRIP11 RASSF5 CSF1 SLC25A24 BRI3BP ASH2L TAGLN2 GNAI3 CASP6 MSI2 SLC60A2 CYP1B1 WIPF1 RFFL PTGS2 PHF19 FCHO2 PGF RP2 ECI2 BACE1 DDX5 TYMS CHST14 GEMIN7 TDG MTHFD2 RAB27B TMEM87A RAD51C INO80C CEBPG SRPRB KIF23 TRAM1 LAMB3 BDNF CHST11 PRIM1 PRSS21 MARS2 TACSTD2 UGP2 SLC25A32 IQGAP3 KPNA3 PTPRJ ACAA2 E2F1 KCNJ2 SMAD5 SURF4 SDC4 NFIA ID3 PTGFRN CDK6 ARL5B DSG2 DFFB IL6R BLCAP HDAC4 CAV1 JUN HACE1 RB1 MTRR ARHGEF3 OAF PPIF IGFBP3 LUC7L2 MICA NAPG PGM2 EYA4 TTK RAB6A HOXA7 HOXD10 AP1M2 FA2H UBE2I CADM1 CREB3L2 CCND1 DNAJB1 RELA MAPK14 SLC44A1 GTF2H1 PNN TMEM43 NARS1 SOX4 SHTN1 AGTR1 ZNF226 EML4 GNAI2 OSBPL8 ARL10 FBLN2 KANK1 MTNAP1 RHOT1 PREX1 TRMT1 SIGMAR1 GOLPH3L PRC1 TNFRSF10B PANX1 STX7 HACD2 AGO3 PPL TXNDC12 PHLDB2 TNFAIP1 AGMAT SDCBP DNM2 UTRN IGF2R SYPL1 FNDC3B NFIB COMMD9 JARID2 ACVR1B ATG3 PGC G6PD ARHGEF18 DUSP12 TENM2 ATAD3B SWAP70 MCL1 HEBP2 RTN4 OTULINL IRS2 ADGRG1 KCNQ1 DNAJC19 IDH1 SRF HMOX1 ATP2A2 SCAMP1 TDP1 DNAJB4 TLR4 SKAP2 RAB5C PGRMC1 MLLT11 TOM1L1 ZNF513 SLC17A5 POGK UBE2V1 NR1I2 GPAM LUZP1 HOXA5 DNMT3B TMBIM1 LAMTOR5 PTBP1 ATP6V0E1 MOV10 LAMC2 ACP2 CDC25A POLR3G UGT2B15 PLEKHB2 E2F3 PCGF5 ADIPOR2 CHSY1 NXN MTMR12 PAPSS2 PODXL DEPDC1 MED28 SMAD1 PPP3R1 ADSS2 SOCS3 B4GALT1 EHMT1 CPNE3 ARCN1 ARF3 RNF138 CDCP1 RAB34 STX2 HARS2 FBXW11 CPNE8 MEOX2 PLP2 ACTA2 MAN1A1 MAP3K8 SLC4A7 KLHL12 INPP5F PPP2R5C SLC22A5 ARHGAP29 SOCS5 RAB30 FRG1 HOXA11 MYBL1 PDE3A RHOG MET TWF1 BCKDHB SFXN1 HADH RIDA SLC4A10 DIO3 PLSCR3 COL15A1 POLE4 PRKCI ANXA8 FGF20 TAFA1 ZFP36L2 CLDND1 FERMT2 PBK PRPS1 CARHSP1 SRPRA GFPT1 PLK1 CDKN1A SRSF9 MAFB HADHB ANPEP PSAT1 CD164 RERE POGLUT3 H3C11 SLC7A11 CTNND1 CREBL2 SGPL1 KCNH2 RPP38 HSD17B12 RUNX1 NT5C3A RAD23B CEBPA GNPNAT1 HOXB8 SLC25A23 MRPS33 PMS1 TMED2 IL1RN MKRN1 STRN CHMP2A HSPA1A FAM13B SHOC2 NPR3 TOMM34 TBC1D2 UGT2B17 ELF4 PTPRK ADPGK OSGEPL1 TRPV6 DMTF1 CFL2 HTATIP2 ERBB2 LDOC1 POM121 MOSPD2 HCN2 PRRC2A MATR3 KDM1B FAM3C ARAF LATS2 PDCD4 TLCD3A SEC23A MAPK7 GTPBP3 PHLPP1 PTPRF NT5DC1 OMA1 AP3B1 ZBED3 UAP1 SERPINB6 MAPK12 CD83 NME4 SPTLC1 SCYL1 LYPLA2 PTPRN2 TP53INP1 SLC35B3 POLE3 TMCO1 CENPF MAN2A1 SLC35A1 GBP3 CHORDC1 BAK1 ADAM9 GOLGA7 TARBP1 ICOS GSN IFRD1 TRIM32 ADAR BAZ1A UGDH ATRX AURKB RNASEL CSRP1 SNAP23 CAPRIN2 TIMP3 H3C2 TNFSF9 CLCN3 SLC38A2 STX10 DSP ITPRID2 KCNN4 KCNE1 LTN1 P4HA2 SLC25A30 CORO1C AK2 TGFB1 H4C1 GTPBP8 LPL ATG9A AKAP8 ESR1 IFRD2 ZNF264 EHMT2 NUP58 TNS4 ZEB1 TJP1 IP6K2 TMEM41B COIL TWIST2 USP1 KIT COL4A2 EZH2 GNG10 SLC16A1 ITGA2 SGK3 GSTM4 JAK2 POLD2 HOXC8 PXYLP1 SMAD3 CEBPB HPS4 TXNRD1 LMNB2 ARF4 MYT1 NELFCD PTRH1 MTX1 TMED10 TM6SF1 TSPAN15 ELOVL5 SLC30A7 FITM2 CSNK1D BCL7A
Column: pcbi.1002029.s011.xls-Table_S7-Unnamed_1
Caption: from the interactions, we derive 986 human miRNA target genes from the two lists (**Table S7**)  Human miRNA targets. For each of the 986 human genes that are targets of miRNAs, the original source, type of experimental support and corresponding Pubmed ID(s) are displayed. SG, single-gene experiment; MA, microarray, MS, mass-spectrometry. 1 represents presence of the gene in the dataset or experimental data, 0 represents absence.(XLS)  Click here for additional data file

Paper: PMC3072358
